Paper: PMC7641131
Source: Rummagene, which extracts columns of genes from supplementary tables. Genes are given as human symbols even where the study used another organism, and not in the table's order.

Column: 41598_2020_75518_MOESM2_ESM.xlsx-TC1-Unnamed_4
Caption: Table 2. Sequencing data revealed that all three TC PDX models contained wild type TP5**3**  Supplementary Table 3
Genes (70): ACADVL ACTN1 ADCY3 AKR1B10 ANO9 ARMC9 ASXL3 ATP5MC2 ATXN7 BAZ1B BCOR BCR BLTP2 C3orf80 CACNA1A CDC42BPA CDKL1 CHKB COL12A1 CPNE3 DNAH9 DOCK2 DOK5 DUS3L DYNC2H1 EML5 FADS6 GOLGA8H GPRIN2 GRIK4 GRIN2A GSAP HEATR5A HPS4 IST1 LCAT LRBA MAGI3 MMP15 MRPL35 MYL11 NPM1 NRP2 OPLAH PABPC3 PCLO PELP1 PIDD1 PPFIA4 PRPF3 PTPRG RELN RGPD8 SGCB SLC26A6 STAU2 TAOK2 TRPC6 TTC3 UNC13A URB2 USP34 WAPL ZBTB11 ZBTB49 ZDHHC11B ZNF407 ZNF558 ZNF622 ZNF704

Column: 41598_2020_75518_MOESM2_ESM.xlsx-TC4-Unnamed_4
Caption: Table 2. Sequencing data revealed that all three TC PDX models contained wild type TP5**3**  Supplementary Table 3
Genes (124): ALPP ASCC3 ATP13A1 ATP1B4 ATXN2 ATXN3 BCR C11orf24 CD4 CDH23 CDH7 CENPP CFAP61 CIDEA CPLX1 CTNNB1 DCN DDC DHH DNAH9 DNM3 DOCK9 DVL2 DYNC2H1 EDEM2 EPHB3 ERG ETNPPL FADS6 FER FHAD1 FTL GAS6 GCSAM GNB4 GOLGA8Q GSN GTF3C1 HAPLN1 HLA-DRB1 HRCT1 IFFO1 INTS11 IQCJ-SCHIP1 KDM4C KIF1A KIF3B KLF3 KLHL32 KLK1 KMT2D LHX4 LRP1B LRRC4B MAL ME2 ME3 MED23 MEI1 MNX1 MRPL36 MYO6 NCF4 NDUFB9 NOS3 NPHS1 NR0B2 NRSN1 NT5M OLIG3 PABPC3 PAPPA PARP1 PCBP2 PCBP4 PCLO PHC1 PHF12 PHYKPL PPIF RAX RB1CC1 RBBP6 RBBP8 RND1 RNF216 RXFP1 RYR2 SCNN1B SEC16A SELENON SETDB1 SFXN1 SLC4A8 SLC5A8 SLC9B1 SMARCA2 SNX16 SNX22 SRBD1 SRPRB SRSF11 STOX2 SUPT6H TAS1R2 TBX4 THEMIS2 THOP1 TKFC TLR1 TMEM106C TMEM132A TMEM132E TMEM210 TRHR TRIM64B TRIM68 TTC21B UBR4 UMOD USP9Y WIPF2 WNT10A ZNF728

Column: 41598_2020_75518_MOESM2_ESM.xlsx-TC5-Unnamed_4
Caption: Table 2. Sequencing data revealed that all three TC PDX models contained wild type TP5**3**  Supplementary Table 3
Genes (68): AFG2B ALG9 ATOSB ATXN3 BTBD7 C2CD3 CATSPERG CBFA2T2 CCDC9B CNOT1 CNTN6 COL21A1 CORIN CTU1 DAND5 DDX56 EPHA1 FADS6 FAM171B FAT3 FBXO28 FILIP1L FKTN GAA GART GGA2 IGDCC4 ITPRID1 KIF21B KRTAP1-4 KSR1 LRP1B LZIC MSTO1 NAPG NBPF20 NHS NOP9 OR51I2 PABPC3 PAPPA2 PCDHB13 PLEKHA5 PTPN13 RNF152 ROBO4 SERPINF1 SGCB SH3GLB1 SIPA1L3 SLC16A1 SLC38A11 SLC6A9 ST3GAL5 TRAPPC12 TRIM9 TRPM6 TTN TUBGCP5 UBE2D4 UBXN1 WBP1 XBP1 XYLT2 ZFP36L2 ZFTRAF1 ZNF789 ZNF850
